Gene lists read by software from the paper's tables and supplementary files (Rummagene). Names were converted to human gene symbols, whatever the organism studied; row order is not kept.

Genes (10): C12orf57 C2 C3 C4A C5 C6 C7 C9 SUPT20H TEAD1
Column: entropy-27-00869.nxml-Table_2-Class

Genes (8): C2 C3 C4A C5 C6 C7 C9 TEAD1
Column: entropy-27-00869.nxml-Table_3-Class

Paper: PMC12385884
